Paper: PMC4477317
Source: Rummagene, which extracts columns of genes from supplementary tables. Genes are given as human symbols even where the study used another organism, and not in the table's order.

Column: 13065_2015_112_MOESM1_ESM.docx-5-Atom
Genes (12): BBS9, C2, C4A, C6, C7, C9, CKLF, CNOT11, PLAC8, POLR3G, POLR3H, SUPT20H
